Paper: PMC11015039
Gene lists read by software from the paper's tables and supplementary files (Rummagene). Names were converted to human gene symbols, whatever the organism studied; row order is not kept.

Column: 41467_2024_47485_MOESM4_ESM.xlsx-supplementary_data_1-gene_symbol
Genes (953): ZNF558, BRD10, DIP2C, SUGP2, VDAC2, SF3B3, KIAA0753, AHDC1, TET1, MTMR2, LRRC42, ADAMTS6, PILRB, TMEM11, OSBPL3, TUFT1, FAT1, RCC1, PAN2, CABIN1, SLC4A7, GNG4, MTA1, AXIN1, ARHGAP23, TENT2, CPEB2, C2CD3, GNA13, PLXNB3, G6PC3, CAMK2G, ACTB, SUPV3L1, SMAD5, PSAP, PTPN13, PTBP2, PYCR1, SLC25A29, SPOCD1, ERCC8, METTL26, GCFC2, XPO1, TTC7B, LIMCH1, SKA2, TIAM1, ARL15, YLPM1, RUNX1T1, PHLDB1, C1orf52, RAD21, DIS3, PEX19, ITCH, NUMB, DENND5A, MAP3K7, APEX1, SENP6, AMOTL2, TMEM8B, NOP9, FGFR1, KIAA1191, KLHL13, RPF2, EBF3, NIPBL, ATP5MK, TEP1, EXOC6B, ZFP82, CTBP2, HYCC1, NBPF20, AURKB, ST13, RCOR3, UBE2L3, XRCC3, EFS, PRPF39, FBXO38, PER3, DDIAS, DNM1L, PTGIS, ABI1, ENAH, CACNB1, SLFN5, HERPUD2, PALS1, DGLUCY, TASOR2, DCAF6, SHROOM1, ELP4, PDLIM7, TBX3, UBE2A, HIKESHI, EXOC4, PLEKHA1, MYL12B, AOPEP, INTU, CACNA1C, KLHL12, ZNF791, CEP85L, OXNAD1, UBE3A, WDR27, SLC9A8, GMPPB, SDCCAG8, MLLT10, BCAP29, ZMIZ2, ENOX2, CEMIP, PCED1A, DPH1, UPP1, AKR7A2, CYB5B, CYRIB, TMEM214, FRMD5, ERGIC3, STMN2, ADAMTS19, ATG13, ST6GALNAC6, UPF3A, NAV3, GOLGA8B, ARMH3, TCF3, TAF6, PFKM, ATP11C, NIPA2, PPP3CB, SREK1, BKGD, SLTM, PINX1, MAPK8, SSBP3, CMSS1, ZNF680, STXBP5, IKBKG, CCNK, ST7L, LCORL, SECISBP2L, NDUFV3, C14orf132, FMNL3, NEIL2, MLH3, LARP4, EVC, THBS3, TOP3B, CTIF, ZNF211, EEF1A1, GATAD2A, RHOC, RALY, MYO18A, RREB1, CTNND1, TRMU, FGFR1OP2, MAP6, SPATS2L, AMMECR1L, MACROH2A1, ENOX1, ATP5F1C, MACF1, APLP2, DNM2, DEPDC1, C1orf21, SLC35A3, PRKACB, AP2A2, PGF, SCRIB, THOC5, PDE4D, ZNF471, THBS1, TUBA1A, MEAF6, CRAT, YWHAE, STX2, MBNL2, LUZP1, CIZ1, PLK3, GGCT, NAPB, FYRD1, TRIM33, ODR4, KCNIP4, ASCC2, DNAJC25, PPP4R3B, CDK5RAP2, CC2D2A, FERRY3, MZT1, GBP3, TRMT9B, ADGRL1, OSBPL5, TEAD1, TUBA1B, DNAJC10, NEK7, MRPS27, BTN3A1, WDR90, EML4, PRR14, TMEM168, TP53I11, SLC20A2, EHBP1, ACBD5, C2orf42, VPS13B, MPHOSPH6, UBE2L6, RAF1, SGIP1, NCOR2, PLA2G15, LDHC, PDK1, TOGARAM1, RNF144A, RNH1, HPS4, ANLN, SAMD9L, PTCHD4, MMS22L, LRRFIP2, MTCL1, ARB2A, TBC1D25, CCNL1, TTC23, AFDN, MKI67, ATP6V0B, ATG2B, OSGEPL1, GPS1, MYT1L, TOR2A, ALG13, RPH3AL, TJP1, PPCDC, NUMA1, SAR1A, CRACD, CCDC88A, RERE, CEP57, CYBC1, SLC25A10, REV3L, UBAP2L, SNRPD2, ZNF266, RUNX2, GTF2I, SSH2, KIF23, MBD5, MAPK9, PMS2, ARFIP1, MAOA, AP1G2, MYBL1, SEC22A, CCDC92, GTF2IRD2B, BUB1, ARSJ, MLH1, CDC16, OCIAD1, DTYMK, DENND1A, ZNF618, IL17RA, GNAQ, ANXA5, MICAL2, SPARC, CBX3, IQCB1, DTX3, FAM162A, RPS3A, SEPTIN2, NGF, RPS27A, SNX5, PARPBP, RMDN1, ARMC8, AGTRAP, MINK1, CHD8, PKIG, HBP1, CLOCK, GON4L, NFIB, MARCHF11, NFIX, TRIM41, BNIP2, CAMKK2, PRRX1, NAALADL2, CEP162, PI4KB, NUP58, CASP8AP2, NUDT22, NT5C, SNX14, RNF217, STON1, MTDH, FHL2, CREBZF, MBD1, NOX4, FOXM1, THRAP3, UBE2Q2, TTC28, MGST1, LUC7L3, ZNF195, FUBP3, KCNT2, ZNF490, ROBO1, LRRC27, BIN3, ERN1, UMAD1, ZNF529, HNRNPR, NAB1, SLC33A2, KRIT1, TCF4, FAAP20, INPP5K, EBAG9, MAP7D1, RSL24D1, ERC1, ATXN2, ZNF438, AP2M1, ZC3H14, DCAF17, SPIDR, ENTREP3, CCDC125, UAP1, STRN3, TRIM2, ZNF519, MYPN, SYNE1, PNISR, P4HB, PEDS1-UBE2V1, RAD54B, RAB3IP, SYTL2, MFN2, HSD17B4, CPLX2, AKAP11, IQSEC2, CD46, TMEM50B, FIGNL1, THADA, GABRE, ARHGEF1, SMTN, SCMH1, BECN1, MRPL45, SYN2, USPL1, KCNG1, USP47, SLC25A16, MTA3, ITGB1BP1, APC, MARK3, GOLGA2, CCDC57, GSN, ZNF585B, ZNF780A, CIP2A, BAZ2B, CCDC85A, WNT5B, KAT5, NBPF15, KCTD9, UBE2D3, SLC9D1, KLHL2, ZRANB2, NDEL1, USP42, TMEM175, GPR161, TMEM116, ACTN1, PPT2, XIAP, TRMO, CTNS, QDPR, SLAIN2, HAPLN3, TNRC6B, BACH2, GRB10, RARS1, PHF21A, PSPH, PDP1, MAP3K3, SYNPO2, RBM39, FHOD3, MARVELD1, ASCC3, PIGN, TRIM65, CDKL5, USP53, PRPF31, SLC25A44, ZNF136, RFX2, BLTP1, RGL1, MYO1C, MEGF6, GPR176, XRN2, CHD1, TBC1D5, GUCY1A1, WARS1, RPS15, REPS1, DENND4A, MIS12, MRPS18C, RO60, USP3, IP6K2, USP33, EPB41L2, DEF8, MPPE1, SSBP1, OSBPL9, ADNP, CCDC150, C2CD5, ZNF185, RBPJ, NGLY1, POP7, ENTR1, SF1, CDCA3, BMPR1A, SCOC, GARNL3, MARCHF8, INF2, ABCB8, HSD3B7, AKT2, FKTN, ZHX3, CLCC1, ZNF433, PMS1, PCM1, FSD1L, TIA1, ACSL4, NDUFAF6, NEDD8, RPL7A, PALM2AKAP2, ZNF436, CACNA2D1, ATXN7L2, GIT1, RPS8, PPIL3, METTL6, NFYA, IGF2BP3, TMEM106B, PHETA1, DDX50, SUMO1, TCAF1, GPHN, CEP170, ALPK1, CLSTN1, CHD9, POLR2J3, CERS4, MAPK10, HAUS3, CHEK1, CHRM2, CUX1, COL6A3, NUDT6, DCUN1D4, BCS1L, PDE5A, MYH15, L3MBTL2, KIF13A, MTSS2, GOLGA4, CMTM7, BOD1, NREP, SNX7, NLRP1, MYO9A, PLD3, TSEN15, HAUS2, SEC14L2, PRKAR1A, LARP1B, RAPGEF2, RNF4, HIPK3, FIP1L1, BCL9L, CALU, ZNF384, ANXA11, CNOT3, TBCEL, TMEM150C, FAM114A1, CALML4, TNPO2, KMT2E, PDE3A, PDE7A, MIOS, AVL9, SPAG9, BMAL1, ARMCX6, PREPL, DAD1, RANGAP1, ZDHHC16, SUOX, APPL2, DDX49, AKAP13, DNAJC16, CNTN1, MRPS28, ASAP1, ASB1, RAI14, PPT1, STRN, SNAPC5, HTT, PRC1, AHNAK, CEP192, TCERG1, STEAP3, FBH1, LARP7, PBX3, SEPTIN10, COASY, ZDHHC7, KMT2C, NF2, GSDMB, FNBP1, SRPK2, SDR39U1, PRRC2C, ANO6, RABGGTB, KLC1, NSD2, GPATCH8, EMSY, SH3D19, KDM6A, ZNF347, EFCAB14, CNRIP1, EIF4G2, SLMAP, RHOA, ERI3, DMTF1, FBL, CDK2, ARHGAP17, MAST2, PARD3, CYTH1, PSMB1, FYN, SLC25A36, CDK11B, KMT5B, TTC21B, PPIP5K2, UBE2V2, G3BP2, EIF2B3, RWDD1, SH2D4A, DBF4B, NSUN4, ASPM, ADAM23, TPRA1, KIRREL3, PPM1K, RBSN, RUBCN, TTC7A, YIPF3, MGRN1, TUBG2, MADD, ZMYM6, MFSD12, SPRING1, RBBP8, ARPC1B, BLTP3B, GPR162, CRTC1, BICD1, CSF1, CDK11A, MYCBP2, ATG5, DLGAP4, SLC7A6, CCSER2, LYRM1, HMGXB4, KIDINS220, EPB41L3, ALG11, GAS2L3, ZNF442, RFXANK, CSRNP2, BEND6, SVIL, ARMC6, GOLGA6L10, DISP1, NBEA, FAM3A, ATF6, KLHL24, SURF4, HPCAL1, MED15, GTF2H2, HDX, ZNF654, STRN4, CENPI, TBL1XR1, ZMYM5, DDHD1, ZNF559-ZNF177, MYH10, UGP2, OGA, ZNF621, COL16A1, ARAP3, KHSRP, URI1, SIRT2, PPHLN1, USP21, ACOX1, COL1A1, GXYLT1, MAP4K3, AURKA, UBE2H, BPNT1, ARID1B, EXOC1, IFT80, NRG1, CSGALNACT2, MEAK7, MAGI1, KDSR, DPH5, VPS29, BRPF1, PITPNC1, GAPDH, CASK, FAM174A, OSR2, COPS7B, STXBP6, METTL14, CALR, WDR73, CNNM2, KAT6A, PLOD2, HNRNPA3, ZNF615, SUN1, MRI1, SAFB, TNRC6A, COL1A2, PAPOLA, RNF146, NSD3, ZBTB20, SLC10A7, FBXO31, RABGAP1L, SAP30L, TACC2, YY1AP1, KIF3A, NCAPG2, WAC, ORC3, MARK2, ENPP2, SKP1, HRAS, POLK, SPATA20, FBXO44, PUM2, PELI1, SERPINH1, RPP14, MIER1, MRPL22, TBP, MSL1, HIRIP3, IFT57, SNX4, SPAG16, NIBAN2, MCF2L, ZFHX4, AHI1, DLG5, PSG9, UBE2V1, GLT8D1, KIF21A, SERBP1, KTN1, TAF2, ARHGAP5, CLK4, CLASP2, SOS1, CEP164, IL15, MKNK2, ZNF789, PPP6R3, MRPL39, BTBD10, MYL12A, PLAGL1, WNK1, ADAM15, PICALM, SLC25A17, RAPGEF1, MBNL1, TSSC4, SRRM1, FN1, PUF60, KSR1, ABCD4, FAM13B, NFASC, MPHOSPH8, ZNF232, NUDT2, GCNT1, AIMP1, RAP1B, TGFBI, EIF4E2, DTWD1, PDXDC1, NUP54, OPA1, COL12A1, YPEL5, ADGRA3, P4HA1, CTBP1, NAV1, FBXW11, BGN, PAM, ACACA, TMEM39B, ANKRD12, CLASP1, SLC39A11, SNAP23, SEPTIN11, ZFYVE16, PRORP, DENND10, TPM3, POMT2, WIPI2, TTC3, GLS, MAFG, TMCO4, MAN1A2, YBX1, REEP4, PPP4C, G2E3, DHFR, TBCA, ZFX, UBC, DYRK1A, PTPRN, CNOT2, SNX24, SS18L1, DGKH, ARHGAP12, PRMT2, LHFPL2, ZKSCAN7, TNFSF12, SH3YL1, TARBP1, WDFY3, FAM151B, MTRF1, MEMO1, RBFOX2, FBN2, STRADB, INIP, TRAPPC9, WNK4, PPP3CC, FGFR2, CACNB3, PHF14, RBM6, PKD1, PLEKHM2, FLOT1, CRYL1, POSTN, MELK, DAG1, DST, CSNK1G3, DNAJC5, BCLAF1, TMBIM1, EIF3M, TUT4, HPS3, FLNB, SETD4, PXN, SNX21, CEP126, RMP64, MYO1B

Column: 41467_2024_47485_MOESM5_ESM.xlsx-supplementary_data_2-gene_symbol; 41467_2024_47485_MOESM7_ESM.xlsx-fig8c-gene_symbol
Genes (499): TMEM116, MACROH2A1, LRRFIP2, MAPK8, MEAK7, LARP7, PGF, SLC10A7, MBNL1, OSR2, GOLGA2, MEAF6, SYNPO2, ZNF585B, ADNP, OXNAD1, STRN3, KMT5B, RAPGEF1, MRPS28, ENTREP3, EXOC1, DBF4B, LARP1B, NDUFV3, NAB1, SNX4, NUDT2, CERS4, ARHGAP12, G2E3, NDUFAF6, GRB10, IP6K2, GPR161, ASAP1, THBS3, ZNF442, FSD1L, SPAG9, EBF3, TTC3, RANGAP1, ARL15, NBPF20, PINX1, CEP162, INF2, PRRC2C, AKAP11, DENND4A, USP47, ARMC6, ZNF433, UBE2L3, TOP3B, NSD2, PARD3, DAD1, CCDC57, ARHGAP17, RUNX1T1, GIT1, CTIF, ZMIZ2, TBC1D5, BPNT1, MFN2, SLC25A17, RBPJ, ZDHHC16, MYO1B, RDX, FIGNL1, CAMKK2, STXBP6, PHLDB1, MBD5, MAGI1, ENOX1, CCDC125, PRR14, MIS12, PRC1, TBCA, PLOD2, CTNS, CBX3, SS18L1, RBM39, TENT2, PKD1, OCIAD1, KIAA1191, KIDINS220, AHI1, POSTN, XRN2, KIF21A, GPHN, L3MBTL2, CHRM2, MARK3, TARBP1, ARFIP1, PLA2G15, AGTRAP, BMPR1A, TMCO4, GSN, MYBL1, PLAGL1, DIS3, FRMD5, DLGAP4, SPOCD1, DTX3, GCFC2, PPP3CC, SECISBP2L, PTPN13, GUCY1A1, ATXN2, CNOT2, FIP1L1, USP21, C2orf42, WIPI2, NFIB, CACNB3, MAOA, SSBP1, RAB3IP, AFDN, DNAJC5, COL12A1, EVC, MRPL22, SIRT2, ZNF436, THADA, TRAPPC9, SLFN5, SUGP2, CIP2A, TIAM1, HTT, GARNL3, RMP64, NUMA1, RREB1, MRI1, MRPL39, WDR73, MKI67, BEND6, TMEM150C, YPEL5, PCM1, WARS1, TRIM65, TTC23, EMSY, PREPL, ZNF211, TAF6, CC2D2A, ENPP2, RBBP8, NCOR2, ERN1, AIMP1, SNX21, MED15, TCF3, MAFG, NFASC, TBX3, GBP3, CLSTN1, ACBD5, NGLY1, HYCC1, XRCC3, ZNF266, CYBC1, CAMK2G, YIPF3, ERCC8, AKAP13, NUP58, MCF2L, BLTP1, ENAH, POMT2, FYRD1, CEP170, SEPTIN11, MPPE1, MEGF6, CASK, AXIN1, UPF3A, PLD3, ERC1, DDHD1, LRRC42, EML4, DIP2C, UBE2Q2, PPIP5K2, GPR176, UGP2, AURKB, PPIL3, CNOT3, BLTP3B, MARCHF8, SH2D4A, SH3D19, ERGIC3, SNX24, HBP1, CLASP2, ABCB8, THOC5, ANO6, POP7, MTMR2, PCED1A, TMEM106B, DEF8, PAPOLA, SRPK2, FAAP20, ZMYM5, CTNND1, NAPB, ZFP82, PILRB, HIPK3, G6PC3, STXBP5, CSRNP2, LHFPL2, STRN4, BAZ2B, PRPF31, DCUN1D4, CHD1, COL6A3, SLC20A2, CMTM7, CTBP2, CPLX2, ZNF559-ZNF177, MICAL2, NUMB, UBE2V2, NOX4, ZRANB2, METTL6, RBSN, USP33, ZNF195, DTWD1, COL13A1, MARVELD1, KCTD9, ODR4, ZNF471, SOS1, ITCH, ASCC2, MYCBP2, UPP1, SGIP1, MRPS18C, SYN2, GLS, TMEM50B, SYTL2, RHOC, CCDC85A, SLC7A6, PPP6R3, TTC7A, FBL, ATXN7L2, LYRM1, FHOD3, CEP192, KLHL24, KLHL2, VPS13B, SVIL, RGL1, TOGARAM1, TIA1, RNF146, NCAPG2, CNNM2, SKP1, USP3, ZNF615, ASB1, STX2, PAM, KIRREL3, TMEM214, ENOX2, UBE3A, DDX50, DEPDC1, ZNF789, ITGB1BP1, RFX2, MYH15, MYO18A, BNIP2, METTL26, PDK1, PSPH, SAP30L, CRAT, RAD21, HAPLN3, PICALM, OSGEPL1, RNF217, TMEM175, ZNF490, PDXDC1, DPH1, CPEB2, TMEM11, CEMIP, FERRY3, USPL1, GPR162, PER3, RCC1, C2CD3, CRYL1, EIF2B3, CEP126, KRIT1, RFXANK, NEIL2, OSBPL3, CHD8, GOLGA4, LARP4, RAP1B, PITPNC1, SLAIN2, TSSC4, CNRIP1, SH3YL1, SENP6, MIOS, OGA, DYRK1A, PTBP2, MEMO1, SLC9A8, PLEKHA1, SNAPC5, ZNF232, RO60, KIF23, TBP, ADGRL1, SAMD9L, NIBAN2, ZNF558, GGCT, RPP14, CALML4, KLC1, SNX14, LIMCH1, KMT2E, PTGIS, DNM1L, BECN1, PALS1, ARMH3, UAP1, FAM114A1, WDFY3, PRPF39, FBXW11, SUOX, AP2A2, ATP5F1C, KDSR, MTRF1, KTN1, CEP164, OSBPL9, SUN1, MYPN, RNF144A, ZNF680, LRRC27, DAG1, GATAD2A, SLC39A11, STRN, ELP4, POLR2J3, CCNK, PELI1, FBXO38, SNRPD2, THRAP3, PRRX1, NEDD8, MTCL1, PPCDC, TNRC6A, GTF2H2, MGRN1, ZNF438, SLTM, FBXO44, ALG11, ZNF791, PLXNB3, TRMU, ARMCX6, RAF1, TAF2, TMBIM1, PI4KB, LUZP1, CCDC150, ZFX, SMAD5, SLMAP, CASP8AP2, AURKA, NUDT6, POLK, PLEKHM2, DGLUCY, PIGN, MRPL45, MTDH, GNA13, TUFT1, C2CD5, PDE7A, MMS22L, TCERG1, RARS1, MYO9A, INTU, MAP6, ZNF618, PUM2, ZDHHC7, ZNF136, COL16A1, SURF4, CCDC92, ABI1, BACH2, HDX, KDM6A, ASCC3, EPB41L2, STEAP3, ATF6, TP53I11, DENND1A, CACNA2D1, GPS1, CIZ1, ENTR1, HIKESHI, IQCB1, ZNF347, SLC25A10, RUBCN, ZC3H14, PARPBP, CSNK1G3, OPA1, DENND10, CEP57, ACOX1, PKIG, FOXM1, MELK, TASOR2, ARSJ, TNRC6B
